Gene lists read by software from the paper's tables and supplementary files (Rummagene). Names were converted to human gene symbols, whatever the organism studied; row order is not kept.

Genes (6): ALDH3A1 CYP2B6 CYP2C19 CYP2C9 FMO3 GSTM1
Column: fphar-08-00451.nxml--SNP_rsID
Caption: Table **4**  Clinical characteristics of patients with hemorrhagic cystitisHC1HC2HC3HC4HC5HC6HC7HC8HC9HC10HC11

Genes (6): CCL2 GLOD4 PSMA2 PSMA3 PSMA4 PSMB1
Column: fphar-08-00451.nxml--Patient_no
Caption: Table **4**  Clinical characteristics of patients with hemorrhagic cystitisHC1HC2HC3HC4HC5HC6HC7HC8HC9HC10HC11

Paper: PMC5504863
